Paper: PMC5379068
Source: Rummagene, which extracts columns of genes from supplementary tables. Genes are given as human symbols even where the study used another organism, and not in the table's order.

Column: ncomms14844-s2.xls-Anti-ROS_gene_analysis-Effects_of_shRNA_knockdown_of_438_anti-ROS_stress_genes_following_multi-omics_analysis_of_Project_Achilles_v2_4
Caption: Supplementary Data 1Effects of shRNA knockdown of 438 anti-ROS stress genes following multi-omics analysis of Project Achilles v2.4
Genes (431): ABCA2, ABCB11, ABCB6, ABCB9, ABCC1, ABCC5, ABT1, ACO1, ACTR10, ADA, ADAM9, ADAMTS12, ADARB1, ADGRD2, ADNP2, AGAP3, AIFM2, AKAP8, AKR1C1, AKR1C2, AKR1C3, ALDH3B1, ALKBH2, ALOX12, ALPI, ALS2, ANXA1, ANXA6, AOX1, APOA1, APOD, APOE, APP, APTX, AQP1, ARG1, ARID3A, ARNT, ATF3, ATOX1, ATP5F1E, ATP7A, ATRN, ATXN1, AZIN1, B2M, BCL2, BCL2L11, BMP7, BNIP3, BRD2, BTG1, CAMK2D, CASC3, CASP3, CASP6, CAT, CBX8, CCL19, CCL5, CCR7, CCS, CD226, CD27, CD38, CD83, CDK1, CDK17, CDK2, CDK6, CEBPA, CHRNA4, CHST11, CLN8, CLTC, CLU, CLYBL, CMPK1, COL1A1, CREBZF, CRYAA, CRYAB, CRYGD, CST3, CWC27, CYBB, CYGB, CYP2E1, DAD1, DBH, DDIT3, DENND4C, DGCR6L, DHCR24, DHRS2, DIABLO, DNAJA2, DPEP1, DPF3, DST, DUOX1, DUOX2, DUSP1, DUSP2, DUSP5, DYNC1LI1, ECT2, EGLN1, EHMT1, EP300, EPAS1, EPB41, EPHX2, EPX, ERBB4, ERCC1, ERCC2, ERCC3, ERCC6, ERCC8, ETFDH, ETS1, ETV5, F13A1, F3, FABP1, FABP2, FADD, FANCC, FBLN5, FECH, FER, FLNB, FOS, FOSL1, FOXM1, FOXO1, FTH1, FTL, FXN, G6PD, GAB1, GABBR2, GAPDH, GATM, GCLC, GCLM, GDF15, GJA3, GLRX2, GNAI2, GNAO1, GPI, GPX2, GPX3, GPX5, GPX7, GRK2, GRM8, GSR, GSS, GSTP1, GSTZ1, GTF2I, H4C8, HAO1, HAUS3, HBB, HBE1, HDAC5, HDAC6, HERC1, HES1, HGD, HIF1A, HMOX1, HMOX2, HNF1A, HP, HPRT1, HSPA1A, HSPA1B, HTATIP2, HTRA3, HYAL1, HYAL2, IDH1, IGF2R, IL18, IL18BP, IL1A, IL1B, IL1R1, IL4I1, IL6, IRF2, IRF2BPL, JAK2, JUN, KCNN3, KLF2, KRABD4, KRT1, KRT16, LBR, LCK, LCN2, LIAS, LMNB2, LONP1, LPO, LRP12, LRP8, LRRK2, LY96, MAFG, MAP2K1, MAP3K5, MAPK7, MAPT, MARK2, MB, MBL2, ME1, MFSD11, MICB, MMEL1, MOV10L1, MPO, MPPE1, MSL3, MSRA, MT3, MTF1, MTF2, MYC, MYH7, NCF2, NDUFA12, NDUFA6, NDUFB4, NDUFS2, NDUFS8, NECTIN1, NEIL1, NELL2, NES, NET1, NEUROD4, NFE2L2, NFKB1, NOX4, NOX5, NPTXR, NQO1, NQO2, NUDT1, NUMBL, NUP153, OGG1, OLR1, OR2AT4, OXSR1, P2RY10, PARK7, PARN, PAX2, PDCD1LG2, PDCD6IP, PEBP1, PGRMC2, PILRB, PIP5K1C, PIR, PKD2, PKIA, PLA2G4A, PLA2G6, PLA2R1, PLCG1, PLD2, PLK3, PMF1, PML, PNKP, PNPT1, PON2, PPARGC1A, PPARGC1B, PPIF, PPP1R15B, PPP2CB, PRDM1, PRDX1, PRDX2, PRDX3, PRDX4, PRDX5, PRDX6, PREX1, PRKAA1, PRKACB, PRKCA, PRKCB, PRKD1, PRNP, PRODH, PROK2, PSAP, PSEN1, PSIP1, PSMA3, PSMB5, PTEN, PTGES3, PTGS1, PTGS2, PTK2B, PTPRK, PTPRN, PXDNL, PYCR1, RAB10, RAB2B, RAB35, RAMP3, RAP2A, RAPGEF1, RASAL3, RASSF6, RCAN1, RELA, RFFL, RGS14, RHOB, RNF213, RNF7, RNH1, ROCK1, RRM2B, RXRA, S100A6, SAR1B, SAT1, SCAND1, SCARA3, SDC1, SELENOS, SEMA7A, SERPINE1, SETBP1, SFTPB, SFTPC, SFTPD, SGK2, SH3BP5L, SHC1, SIN3A, SIRT1, SIRT2, SLAMF7, SLC11A2, SLC14A2, SLC23A2, SLC25A25, SLC3A2, SLC48A1, SLC7A11, SLC8A1, SLCO5A1, SNCA, SOD1, SOD2, SOD3, SORBS2, SPRY3, SQSTM1, SRXN1, SSH1, ST6GALNAC1, STARD13, STK24, STK25, STX3, TACR1, TAF15, TANK, TAT, TBXAS1, TEC, TFE3, THBS1, TKT, TLR4, TNFRSF1A, TNFRSF8, TNFSF14, TP53, TPM4, TPO, TRAP1, TRIM56, TRPA1, TRPM2, TSC22D1, TTN, TXN, TXN2, TXNIP, TXNRD1, TXNRD2, UACA, UBC, UBE2E2, UCN, UCP2, UCP3, UGT1A1, UGT1A6, UGT2B7, UNKL, VCP, VEZF1, VRK2, WRN, XPA, YKT6, YWHAG, ZAP70, ZMYND8, ZNF148
